Paper: PMC4835889
Gene lists read by software from the paper's tables and supplementary files (Rummagene). Names were converted to human gene symbols, whatever the organism studied; row order is not kept.

Column: 12985_2016_Article_507.nxml--NK_cell_receptor
Genes (7): KLRK1 NCAM1 FAS IL7R NCR3 CD69 CXCR3
